Paper: PMC11994087
Gene lists read by software from the paper's tables and supplementary files (Rummagene). Names were converted to human gene symbols, whatever the organism studied; row order is not kept.

Column: v1.xml-Table_2-Gene
Genes (10): BRAF, CBL, CEBPA, IDH2, KRAS, NRAS, PTPN11, RUNX1, TBL1XR1, WT1
